Source: Rummagene, which extracts columns of genes from supplementary tables. Genes are given as human symbols even where the study used another organism, and not in the table's order.

Genes (31): ALKBH1 ALKBH3 ALKBH5 ALKBH7 ALYREF BUD23 DKC1 FTO METTL1 METTL14 METTL16 METTL3 METTL4 NAT10 NOP2 NSUN2 NSUN3 NSUN4 NSUN5 NSUN6 PCIF1 RNMT TGS1 TRDMT1 TRMT10C TRMT61B YTHDC1 YTHDC2 YTHDF1 YTHDF2 YTHDF3
Column: 41392_2024_Article_1777.nxml-Table_1-Regulator

Genes (16): ALKBH3 ALKBH5 ALYREF FTO IGF2BP1 IGF2BP2 IGF2BP3 METTL1 METTL14 METTL3 RBM15 VIRMA WTAP YTHDF2 YTHDF3 ZC3H13
Column: 41392_2024_Article_1777.nxml-Table_4-Regulator

Genes (22): APOE AR ATP5F1D ENO1 G6PD HK1 HK2 HKDC1 LDHA LHPP MYC PARP1 PDK1 PDK4 PDX1 PFKL PKM SIRT6 SLC2A1 SLC2A4 SMARCE1 YAP1
Column: 41392_2024_Article_1777.nxml-Table_4-Target

Genes (14): ALKBH5 FTO HNRNPA2B1 IGF2BP1 IGF2BP2 METTL14 METTL16 METTL3 METTL5 NSUN2 RALY YTHDF1 YTHDF2 YTHDF3
Column: 41392_2024_Article_1777.nxml-Table_5-Regulator

Genes (21): ACSL4 AK4 ATF4 CCND1 COXFA4 CPT1B DCP2 DEGS2 FABP5 FASN GLS HSD17B11 IL17RA MFSD2A MTCH2 PRDX3 PTCH1 RPRD1B RUNX1T1 SHMT2 SLC1A5
Column: 41392_2024_Article_1777.nxml-Table_5-Target

Paper: PMC10966055
